Paper: PMC11514591
Source: Rummagene, which extracts columns of genes from supplementary tables. Genes are given as human symbols even where the study used another organism, and not in the table's order.

Column: pharmaceuticals-17-01296.nxml-Table_1-Unnamed_0
Genes (7): ATP5PF, F2, F3, F5, F7, F8, F9
